Paper: PMC7398039
Gene lists read by software from the paper's tables and supplementary files (Rummagene). Names were converted to human gene symbols, whatever the organism studied; row order is not kept.

Column: mmc2.xlsx-Cluster0_Tcell-Gene
Caption: with relative frequencies consistent with the corresponding CyTOF analyses (Figures 5 A and S5D; **Table S3**)  Table S3. Single-Cell RNA-Sequencing Cluster Marker Genes, Related to Figure 5Marker genes for individual cell-type clusters selected by statistical significance and manual curation of relevant genes of interest
Genes (52): CXCL10 CD38 LYZ NRP1 ICAM1 MAL IFIT2 PIK3IP1 TTC19 MYC IFIT1 CD3D PPBP NCAM1 MX1 CD14 ABLIM1 HLA-DRA SOD1 GNLY TCF7 SATB1 LEF1 LILRA4 THEMIS IL6ST MS4A1 ELF1 HBB FOXP3 PITPNC1 TSHZ2 CD8A CXCL11 LDLR ETS1 ISG15 CDHR3 IFIT3 FCGR3A TRAT1 PASK CCR7 ITK PDK1 CD8B CD4 CAMK4 CD3E BCL11B NCOR2 FCER1A

Column: mmc2.xlsx-Cluster1_Tcell-Gene
Genes (52): CXCL10 FCER1A SIT1 GIMAP5 ELF1 AQP3 FBLN5 TTC39C HBB TRAT1 LTB TRADD CD3D TBC1D4 NRP1 PDE3B LDLR PPBP IFIT2 CD3E BCL11B CDHR3 LYZ CD8A CD8B SOD1 NCAM1 HLA-DRA CD28 FCGR3A FOXP3 NCOR2 CD4 CXCL11 IFIT3 MAF MX1 CD14 RCAN3 ISG15 ICAM1 SPOCK2 MAL MS4A1 IL7R GNLY IFIT1 ITM2A BCL2 LILRA4 CD38 CD6

Column: mmc2.xlsx-Cluster2_NKcell1-Gene
Genes (54): IL18RAP XCL2 ISG15 PTGDR CD3D PPBP LYZ KLRC1 FOXP3 IFIT1 IFIT3 NCOR2 CXCL11 HLA-DRA CXCL10 IL2RB TNFRSF18 MX1 KLRD1 CD8A HBB FCGR3A CD14 ICAM1 IL18R1 CD3E NRP1 CD4 CTSW CD8B MS4A1 MCTP2 ELF1 PYROXD2 IFIT2 CMC1 FCER1A LILRA4 FUT7 KLRF1 SOD1 TBX21 NCAM1 CDHR3 SPTSSB KIR2DL4 NCR1 CD38 GZMK LDLR PPP1R9A GNLY XCL1 FLNB

Column: mmc2.xlsx-Cluster3_Tcell-Gene
Genes (48): MS4A1 ICAM1 CD8B GZMM LDLR PRSS23 NCOR2 FOXP3 FGFBP2 KLRG1 TIGIT PPBP CXCL11 HLA-DRA KLRC2 ELF1 GZMH CD3D CXCL10 CD3E CDHR3 CD38 FCRL6 CD14 NCAM1 LYZ FCGR3A ZNF683 NRP1 GNLY IFIT3 LILRA4 CCL4 CD3G LYAR CCL5 HBB IFIT2 DUSP2 MX1 SOD1 NSG1 PATL2 FCER1A CD8A ISG15 IFIT1 CD4

Column: mmc2.xlsx-Cluster4_CD14Monocyte-Gene
Genes (53): FCER1A LDLR LYZ CD300E FCGR3A CDHR3 CXCL11 NRP1 EGR2 S100A12 GRN CXCL10 EGR1 CD36 CD38 IFIT3 FCN1 CD8A ELF1 CD8B CD4 RNASE2 LGALS2 MGST1 S100A9 APLP2 LILRA4 KCTD12 IFIT1 MX1 HBB SOD1 IL1B GNLY CCL3 MS4A6A CYBB CD3D FOXP3 CYP1B1 VCAN ISG15 ICAM1 CD3E CD14 PPBP HLA-DRA NCAM1 S100A8 MS4A1 NCOR2 IFIT2 GASK1B

Column: mmc2.xlsx-Cluster5_Neutrophil-Gene
Genes (55): FCER1A NRP1 CREB5 CD3E ELF1 PPBP ADM MMP25 CD3D LYZ HLA-DRA NAMPT HBB CD8B SOD1 FOXP3 NCAM1 MME MX1 LILRA4 G0S2 CXCL10 IFIT2 ISG15 MSRB1 CXCL8 NCOR2 PROK2 CD14 FCGR3B FCGR3A CD8A CD4 S100P BASP1 AQP9 MS4A1 VNN2 FPR1 ICAM1 CD38 FFAR2 CXCR2 LDLR IFIT3 CMTM2 CXCL11 CXCR1 CDHR3 GNLY RGS2 CYP4F3 CSF3R TREM1 IFIT1

Column: mmc2.xlsx-Cluster6_NKcell2-Gene
Genes (57): ISG15 MATK KLRB1 FOXP3 ADGRG1 CD14 CD8A CD3E CD247 HOPX HBB IFIT3 PLEKHF1 FCGR3A S1PR2 LDLR CD160 C1orf21 NKG7 IFIT2 FCER1A LAIR2 SOD1 GZMB CD4 FGFBP2 IFIT1 CDHR3 GNLY CST7 SPON2 KIR2DL1 CLIC3 MX1 PRF1 NCAM1 ELF1 PPBP PRSS23 HLA-DRA CXCL10 NRP1 GNPTAB S1PR5 CD8B NCOR2 AKR1C3 GZMM ICAM1 CXCL11 LYZ LILRA4 CD244 CCL4 CD38 MS4A1 CD3D

Column: mmc2.xlsx-Cluster7_CD16Monocyte-Gene
Genes (55): TNF LILRB2 PPBP CDHR3 HES1 IFIT2 GPBAR1 CXCL11 CFD CSF1R CD8B AIF1 NCOR2 MS4A1 ISG15 TPPP3 FCER1A ICAM1 MX1 MS4A7 LILRA4 GNLY LYPD2 HMOX1 HBB CD14 NR4A1 HLA-DRA LILRA1 LST1 LDLR SOD1 HES4 CD8A LYZ SLC2A6 CD3E VMO1 IFIT1 TCF7L2 SERPINA1 CDKN1C ELF1 CD4 IFIT3 ZNF703 CTSL CD38 FCGR3A CXCL10 NCAM1 CD3D NRP1 RRAS FOXP3

Column: mmc2.xlsx-Cluster8_Bcell-Gene
Genes (51): FOXP3 LYZ P2RX5 FCRL5 CD22 NCAM1 CDHR3 SOD1 VPREB3 NCOR2 CXCL11 IFIT1 TNFRSF13C CXCL10 CD38 CD79A CD19 FCGR3A HBB HLA-DQA1 HLA-DQB1 PAX5 ICAM1 FCER1A ISG15 LILRA4 FCRLA ELF1 MX1 CD4 IFIT3 MS4A1 CD3D HLA-DRA CD3E PPBP LDLR CD24 TCL1A BLK FCER2 ADAM28 CD8B CD79B CD8A GNLY BANK1 NRP1 IFIT2 CD14 RALGPS2

Column: mmc2.xlsx-Cluster9_ProliferatingTNK-Gene
Genes (57): FOXP3 ICAM1 LILRA4 CDC20 CXCL11 UHRF1 CDK1 LDLR CDCA7 TYMS CDHR3 CD8A ELF1 FCGR3A TK1 PPBP MKI67 CD8B CXCL10 ISG15 MX1 FEN1 H4C3 CD3E UBE2C IFIT1 STMN1 NUSAP1 CDK2 LYZ SOD1 MCM2 MCM7 TPX2 NRP1 RRM2 PCLAF TUBB PCNA FCER1A NCAM1 HBB IFIT2 ATAD5 HLA-DRA CKS2 CD14 MS4A1 CD3D TOP2A CD4 CD38 IFIT3 FANCI GNLY NCOR2 HMGB2

Column: mmc2.xlsx-Cluster10_Platelet-Gene
Genes (54): IFIT2 GNG11 CD8A NCAM1 SPARC CD8B GNLY CD4 FCGR3A CAVIN2 ACRBP IFIT3 CD3D CLEC1B MPIG6B PF4 NCOR2 HBB PPBP TUBB1 CD3E NRP1 RGS18 FCER1A PTCRA ISG15 MX1 GMPR LDLR IFIT1 TMEM40 PRKAR2B LILRA4 H2AC6 SOD1 GP9 MYL9 F13A1 FOXP3 CD14 TREML1 CMTM5 ESAM CXCL10 ICAM1 CD38 MS4A1 TSC22D1 LYZ ELF1 HLA-DRA NRGN ITGA2B CXCL11

Column: mmc2.xlsx-Cluster11_Plasmablast-Gene
Genes (46): NCAM1 SOD1 TXNDC5 NCOR2 FOXP3 LILRA4 CD8B MZB1 CD14 IRF4 CD8A HLA-DRA CD4 FCGR3A IFIT1 MX1 PPBP CD3E ISG15 ITM2C IGL IGLL5 TENT5C IFIT2 LYZ MS4A1 CDHR3 JCHAIN FCER1A CD38 POU2AF1 IGLL1 ICAM1 GNLY DERL3 NRP1 LDLR HSP90B1 HBB PDIA4 IFIT3 CXCL11 TNFRSF17 CXCL10 CD3D ELF1

Column: mmc2.xlsx-Cluster12_Doublet-Gene
Genes (48): NOP53 CXCL11 GNLY IFIT1 RPL12 ICAM1 AP3M2 CD14 LDHB PPBP ISG15 PRAG1 CD3G CD8A ELF1 CD8B IFIT2 NCAM1 CD3D RACK1 MYC NRP1 RFLNB CXCL10 FOXP3 FYB1 IFIT3 CD38 CD4 SOD1 FCER1A CCR7 NSD3 HBB LDLR HLA-DRA MX1 LYZ NOSIP CD3E IL7R LILRA4 MS4A1 CMTM8 FCGR3A PATJ NCOR2 CDHR3

Column: mmc2.xlsx-Cluster13_DCs-Gene
Genes (52): MS4A1 CDHR3 PPBP GAS6 FCER1A PLD4 NCAM1 ISG15 FCGR3A MX1 LDLR CD8B ENHO CD14 FLT3 PTGDS SOD1 PPP1R14B ELF1 ICAM1 CCDC50 CXCL10 CXCL11 CD3D IRF7 CD38 IFIT1 UGCG GPM6B HLA-DRA LILRA4 NIBAN3 IFIT3 SERPINF1 CD3E NRP1 TSPAN13 LYZ CD8A TCF4 TPM2 CD4 CLEC10A HBB IFIT2 BCL11A FOXP3 IRF8 CD1C RNASE6 NCOR2 GNLY
